Paper: PMC11463962
Gene lists read by software from the paper's tables and supplementary files (Rummagene). Names were converted to human gene symbols, whatever the organism studied; row order is not kept.

Column: develop-151-202279-TableS1.xlsx-Table_S1_31-Table_S1_31
Genes (115): TCF4, PBX3, EVA1A, WNT4, GRB7, TCF7, TRIM16, CCNJL, FRA10AC1, PSMD14, KIF5C, CDH4, PTBP2, ACVR2B, ICA1, BACH2, CREG1, CECR2, ZNRF3, ARHGEF3, NOTUM, TNFRSF19, LTBP1, ACKR3, RRM2, SEMA3C, TRIM2, NHSL1, PDGFA, SORBS2, ZSWIM6, FREM2, SLC16A1, CLEC18A, JMY, LAMC2, FZD10, BMPR1B, EEF1E1, PTMA, ANKRD45, SBK1, JAG1, LRIG3, MPHOSPH6, PTGFRN, SHISA2, TES, ID2, BMF, CCDC112, GREB1, TOX3, SLC29A3, PTPN14, GPC5, PIK3C2B, HOXA9, MIS18A, LSAMP, DAB1, FGFR2, CCND2, ADAMTS9, PTCH1, TGIF1, PAX2, KLHL14, MYCN, SLCO3A1, CUX2, GPR155, NEDD9, PLXNB1, DACH1, SHROOM3, ST3GAL6, LYPD6B, LDLRAD3, RASGEF1B, HOXB8, ISM1, SEL1L3, ARL4C, LIX1, MSI2, CYB561, CHD7, SEMA5B, CDH6, GXYLT2, LHFPL2, SIX4, GADD45G, CITED2, OVOL1, CTHRC1, LEF1, CNOT7, TRAPPC9, SALL1, NUAK1, GOLGA7, UNCX, MZT1, HOXA7, ALDH1A2, CDH13, SPSB4, SOX11, CDH3, SLC25A33, UBASH3B, BMP7, SPATA13
